Paper: PMC5705230
Source: Rummagene, which extracts columns of genes from supplementary tables. Genes are given as human symbols even where the study used another organism, and not in the table's order.

Column: v1.xml-Table_2-Unnamed_0
Genes (9): NAAA, IRF2, ADGRV1, LPIN1, NR6A1, LZTS2, LASP1, PRR15, SLC8A3
